Paper: PMC11931677
Gene lists read by software from the paper's tables and supplementary files (Rummagene). Names were converted to human gene symbols, whatever the organism studied; row order is not kept.

Column: BIES-47-e202400257.nxml-TABLE_1-Top_targets
Genes (10): ANXA11 ATXN2 DNAJB1 DNAJB4 DNAJB5 HSF1 HSPB8 NPTX2 STMN2 UNC13A
